Paper: PMC12613377
Gene lists read by software from the paper's tables and supplementary files (Rummagene). Names were converted to human gene symbols, whatever the organism studied; row order is not kept.

Column: 12870_2025_Article_7644.nxml-Table_2-GenotypeID
Genes (6): CLIC1, GPANK1, MSH5, PRB3, C6orf47, BAG6
